Paper: PMC10859281
Source: Rummagene, which extracts columns of genes from supplementary tables. Genes are given as human symbols even where the study used another organism, and not in the table's order.

Column: main.nxml-Table_1-Gene
Genes (7): AGR2, ANKRD65, BPIFA1, BPIFB1, FREM1, KRT4, RIN1
